Paper: PMC13511709
Source: Rummagene, which extracts columns of genes from supplementary tables. Genes are given as human symbols even where the study used another organism, and not in the table's order.

Column: v1.xml-Table_6-M1
Genes (48): ACTB, ACTG1, B2M, BNIP3L, CAVIN2, CCL5, EEF1A1, F13A1, FLNA, FTH1, FTL, HBA1, HBA2, HBB, HLA-E, MBNL1, MT-ATP6, MT-ATP8, MT-CO1, MT-CO2, MT-CO3, MT-CYB, MT-ND1, MT-ND2, MT-ND3, MT-ND4, MT-ND4L, MT-ND5, MT-ND6, MTPN, MYH9, NAP1L1, NCOA4, NRGN, PABPC1, PF4, PPBP, RPLP1, RPS11, SERF2, SPARC, TAGLN2, TENT5C, TLN1, TMSB4X, TUBB1, VCL, YWHAZ

Column: v1.xml-Table_6-M3
Genes (49): ACTB, ACTG1, B2M, CAVIN2, EEF1A1, EEF2, F13A1, FLNA, FTL, HBA1, HBA2, HBB, LCP1, MBNL1, MT-ATP6, MT-ATP8, MT-CO1, MT-CO2, MT-CO3, MT-CYB, MT-ND1, MT-ND2, MT-ND3, MT-ND4, MT-ND4L, MT-ND5, MTPN, MYH9, NAGK, NAP1L1, NCOA4, PABPC1, PF4, PPBP, PRKAR2B, RPL10, RPL13A, RPL3, RPS18, RPS27A, RPS8, SLC25A37, TLN1, TMSB4X, TPT1, TUBB1, TXNIP, VCL, YWHAZ

Column: v1.xml-Table_6-Unnamed_5
Genes (49): ACTB, ADGRV1, B2M, BNIP3L, CACNA1A, CCL5, COL20A1, EEF1A1, ERGIC1, FCGR2A, FYN, HBA1, HBA2, HBB, LDLRAP1, MACF1, MT-ATP6, MT-CO1, MT-CO2, MT-CO3, MT-CYB, MT-ND1, MT-ND2, MT-ND3, MT-ND4, MT-ND4L, MT-ND5, MUC16, MYT1L, NACA, NAV1, PABPC1, PF4, PPBP, PTPRF, RPL15, RPS11, RPS8, RUBCN, SAMHD1, SLC25A37, SYNE2, TAGLN2, TBC1D1, TENT5C, TMSB4X, TPT1, TRAK2, TTN
